Paper: PMC10081159
Source: Rummagene, which extracts columns of genes from supplementary tables. Genes are given as human symbols even where the study used another organism, and not in the table's order.

Column: fimmu-14-1103097.nxml--Entity
Caption: discussed together with clusterin in the research articles indexed in PubMed were retrieved ( **Table 3**)  Entities in the extended connectome network of clusterin ranked by node degree as identified by text-mining using CytoscapeCLUALBAPOEHPAPOA1SERPINA1APOA4C3A2MTTRCPHPXGCAHSGCST3VTNRBP4APOA2GSNTFSERPINA3APPB2MA1BGAZGP1LRG1C9LRP2LCN2CFHTIMP1SPP1PON1BIN1HAVCR1CD59ARTFF3CR1ABCA7PICALMCLUL1FCN3CALB1XRCC6HSPB2HSPB3HSPB1BCL2
Genes (43): AHSG ABCA7 APOA4 PON1 SPP1 CALB1 TIMP1 APOA1 HSPB3 TF HAVCR1 BCL2 AZGP1 SERPINA3 AR GSN HPX ALB CP HSPB2 VTN LRG1 HP CD59 CST3 RBP4 SERPINA1 CR1 APOE GC B2M BIN1 A2M A1BG PICALM HSPB1 TFF3 LCN2 FCN3 CLUL1 C3 CFH APOA2
